Source: Rummagene, which extracts columns of genes from supplementary tables. Genes are given as human symbols even where the study used another organism, and not in the table's order.

Genes (58): ABCC1, ACSL4, AGPAT3, ARF6, ATF2, ATG4D, ATM, BAP1, BCAT2, BECN1, CCDC6, CD44, CDCA3, CISD3, COPZ1, COX4I2, CREB1, CYBB, DECR1, FADS2, FH, HIF1A, HILPDA, HSPA5, IFNA8, IREB2, KDM5A, KDM5C, KRAS, LAMP2, MLST8, MTDH, MTF1, MYCN, NCOA3, NFE2L2, NR1D2, NRAS, OSBPL9, PAQR3, PARP10, PARP9, PLA2G6, PPARA, PRKCA, RB1, RBMS1, SCD, SIRT3, SLC11A2, SLC16A1, SREBF1, STAT3, TFRC, TMBIM4, TNFAIP3, TXN, YTHDC2
Column: IID3-11-e1036.nxml--Gene
Caption: In the GSE7872**1**  A total of 58 of 358 FRGs were differentially expressed between T2DM and normal samples, including 38 upregulated and 20 downregulated genesSCDFADS2FHSIRT3SREBF1BCAT2PLA2G6PPARAPARP10MLST8CISD3ATG4DBAP1HILPDAAGPAT3CDCA3MYCNIFNA8COX4I2KDM5CRB1NFE2L2HSPA5STAT3CD44HIF1ATMBIM4LAMP2SLC16A1ATF2DECR1NCOA3ARF6MTF1COPZ1PARP9TXNCREB1RBMS1IREB2CYBBACSL4NRASKRASBECN1ABCC1TNFAIP3ATMMTDHNR1D2OSBPL9SLC11A2PRKCAPAQR3YTHDC2KDM5ACCDC6TFRC

Paper: PMC10566453
